Source: Rummagene, which extracts columns of genes from supplementary tables. Genes are given as human symbols even where the study used another organism, and not in the table's order.

Genes (12): OR6C76 GALNT18 SLFN13 SYTL2 HELZ2 LY75 HLA-A PSG3 RHOT1 PIP4K2B CDC27 OR52H1
Column: 1753-6561-5-S9-S60.nxml--Unnamed_1
Caption: conducted. It turns out that none of the genes in Table 1 and Table **2**  Selected SNPs based on resampling p-values of statistic S (p < 5 × 10−4)GeneLOC100133124LY75HLA-AOR52H1GALNTL4SYTL2LOC100128794OR6C76RHOT1SLFN13PIP4K2BCDC27PSG3PRIC285

Paper: PMC3287899
